Source: Rummagene, which extracts columns of genes from supplementary tables. Genes are given as human symbols even where the study used another organism, and not in the table's order.

Genes (11): CCL2 CCR7 CCR8 CD86 FOXP3 IL10 ITGAM MS4A4A STAT5B STIM1 VSIG4
Column: JCLA-36-e24437.nxml--Description
Caption: Furthermore, using TIMER**2**  Correlation analysis between AFF3 and gene markers of immune cells in GEPIAB cellCD79MonocyteCD86M1 MacrophagesM2 MacrophageMS4A4AVSIG4TAMIL10CCL2TregCCR8STAT5BFOXP3NeutrophilsITGAMCCR7

Paper: PMC9169183
